Paper: PMC8500977
Gene lists read by software from the paper's tables and supplementary files (Rummagene). Names were converted to human gene symbols, whatever the organism studied; row order is not kept.

Column: JCMM-25-9255-s008.docx-0-Supplementray_table3_specific_proteins_identified_in_ACHN_cells_infected_by_KPNA2-overexpressed_OE_1
Caption: 209 proteins were identified with relatively high expression level in KPNA2 overexpression cells (Table **S3**)  Table S3  Click here for additional data file
Genes (207): WDR1 STK38 PSMA4 GNB3 MYO1C RPL6 ADRM1 HSPB1 RPS3 HBZ XRCC6 MYL6 RALY HNRNPD CLIC1 SMARCE1 PRPF31 SLC25A5 MOB2 PDIA6 RBM10 SYNCRIP VCP HK1 PABPC1 TCP1 ANXA5 ATP5F1B TAF4 GLS CCT4 VARS1 CTSZ H3C1 OBI1 PCBP1 PSMD4 RBMX YWHAH PPP4C RPL17 CANX RPL5 YWHAB MCM3 ELAVL1 RAB21 RPLP0 AP2M1 RPL23A EEF1B2 GPRC5A MIF H4C1 MAGED2 CSNK2A1 EEF1D YBX1 HADHB PSMC1 ACTN1 PYGB TPM3 RPS2 MYO1B EIF2S2 TRA2B XRN2 RPL37 RPL8 PADI3 DPP7 PSMD2 SERBP1 RPL18 HNRNPR NT5C2 YWHAE EEF1G STAT1 SEC61B SLC25A3 MTDH RDX RPS24 LMNB2 RPS14 PRICKLE3 EIF3F PSMC2 PSMC5 ACO1 CAV1 PPIA EEF2 IGF2BP3 CAP1 PHF10 H1-10 ALDH1A2 PA2G4 AKR1B15 HSDL2 RPL27 LGALS1 PRSS3 KPNB1 EIF3E FASN UBA1 MYH6 EIF3L H1-4 RAN TMPO CKAP4 TUFM TMPRSS13 SHMT2 SYNE1 RUVBL1 CAVIN1 CCN1 YWHAZ SLC25A22 EEF1A1 ANXA1 PGK1 DOCK4 TXN RPSA DCTN2 ERH DNAJC10 TGM2 ZC3H13 RPL7A LDHB RRBP1 TRPM2 HRNR ARPC1B GSTO1 MDH2 G3BP2 RPL7 HSPH1 SF1 RPS21 HSPA1B ALYREF ANXA2 MTA2 MAP1B H2BC12 EZR SART3 RPS7 DDX17 KPNA3 RANBP2 SRSF6 PPP2CB CCT5 P4HB RPS4X SRSF1 EPRS1 MTHFD1L SNRPA CHCHD3 SFPQ TBC1D8B PSMA1 RCN1 EIF4H COPRS SEPTIN7 SQOR ACTR1B SERPINH1 BRD7 ARID2 CDK1 HP1BP3 RPS23 DCD RPL14 EIF6 NPM1 HNRNPA0 RPL26 DPP9 PURB SPIN1 HDGF CMBL YWHAQ UQCRC1 SNRPB RPL12 YWHAG TUBB2B UGDH RNF113A CFL1 RPS11
